Paper: PMC11409405
Gene lists read by software from the paper's tables and supplementary files (Rummagene). Names were converted to human gene symbols, whatever the organism studied; row order is not kept.

Column: rmdopen-10-3-s001.pdf-1-Ensembl_Gene_ID; rmdopen-10-3-s001.pdf-1-Gene_Symbol; rmdopen-10-3-s001.pdf-5-Gene_Symbol
Genes (30): ANKRD22 CHMP5 EPSTI1 HESX1 APOBEC3A HERC6 DDX60L DTX3L EIF2AK2 APOL1 GBP1 DDX60 CCR1 RIGI HELZ2 AIM2 DRAP1 ETV7 ADAR CMTR1 BLVRA FBXO6 ARHGAP17 CYSLTR1 BATF2 BAZ1A HERC5 CMPK2 BST2 DHX58

Column: rmdopen-10-3-s001.pdf-2-Ensembl_Gene_ID; rmdopen-10-3-s001.pdf-2-Gene_Symbol
Genes (32): LY6E IFITM1 LAMP3 IFI27 LYSMD2 MX1 IRF7 KIAA1958 KLF2 ISG15 IFIT3 IFIT2 LAP3 IFI6 IFI44L HSH2D IFIT1 IRF9 KLHDC7B IFI16 IFITM3 IFIT5 IFIH1 KMO MX2 IFI35 IFI44 ISG20 LGALS3BP LGALS9 IL1RN IFITM2

Column: rmdopen-10-3-s001.pdf-3-Ensembl_Gene_ID; rmdopen-10-3-s001.pdf-3-Gene_Symbol
Genes (33): PRKD2 PNPT1 CIMAP1B SAMD9 OASL PARP12 OAS2 RASSF5 NMI RTP4 PML OAS1 PSME1 OAS3 PLSCR1 PARP9 SHFL RGL1 PARP14 PARP10 NAGK PSMB9 RBCK1 OTOF NCOA7 PHF11 PLAC8 PSME2 SERPING1 RSAD2 N4BP1 SAMD9L SCO2

Column: rmdopen-10-3-s001.pdf-4-Ensembl_Gene_ID; rmdopen-10-3-s001.pdf-4-Gene_Symbol
Genes (28): UBE2L6 TLR7 TRIM6 TOR1B ZC3HAV1 TNFSF13B ZNFX1 SP110 TRIM22 TRAFD1 TRIM21 TRANK1 ZBP1 STAT1 SHISA5 SP140 TAP1 SPATS2L TDRD7 TNFSF10 STAT2 TYMP USP18 VRK2 SIGLEC1 XAF1 ZCCHC2 TRIM69

Column: rmdopen-10-3-s001.pdf-6-Gene_Symbol
Genes (33): IFI35 KMO MX1 IFI44 IFIT1 IFI16 IFIT5 MX2 LY6E LAP3 IRF9 KLHDC7B IFI44L KIAA1958 IFITM3 IFITM1 LAMP3 IRF7 ISG15 IL1RN LYSMD2 N4BP1 IFI6 LGALS9 LGALS3BP IFIT3 IFITM2 HSH2D IFIH1 IFI27 ISG20 IFIT2 KLF2

Column: rmdopen-10-3-s001.pdf-7-Gene_Symbol
Genes (34): CIMAP1B OAS1 NCOA7 PARP12 SERPING1 OTOF PARP10 NAGK RTP4 SAMD9L RASSF5 OAS2 PSMB9 PNPT1 SHISA5 SAMD9 RGL1 PHF11 SHFL PML PSME2 RBCK1 OASL PRKD2 PARP9 PLAC8 SCO2 PLSCR1 NMI RSAD2 SIGLEC1 PSME1 PARP14 OAS3

Column: rmdopen-10-3-s001.pdf-8-Gene_Symbol
Genes (26): TRAFD1 TRIM6 TOR1B TDRD7 TRANK1 TRIM21 TNFSF10 UBE2L6 TNFSF13B TRIM22 USP18 TAP1 STAT1 STAT2 TYMP XAF1 ZNFX1 TLR7 ZC3HAV1 TRIM69 SP140 SP110 ZBP1 VRK2 SPATS2L ZCCHC2
